Gene lists read by software from the paper's tables and supplementary files (Rummagene). Names were converted to human gene symbols, whatever the organism studied; row order is not kept.

Genes (67): BPNT1 DOLPP1 FIG4 INPP1 INPP4A INPP4B INPP5B INPP5D INPP5E INPP5F INPP5J INPPL1 ITPA MTM1 MTMR1 MTMR14 MTMR2 MTMR3 MTMR4 MTMR6 MTMR7 MTMR8 OCRL PI4K2A PI4K2B PI4KA PI4KB PIK3C2A PIK3C2B PIK3C2G PIK3C3 PIK3CA PIK3CB PIK3CD PIK3CG PIKFYVE PIP4K2A PIP4K2B PIP4K2C PIP4P1 PIP4P2 PIP5K1A PIP5K1B PIP5K1C PLPP1 PLPP2 PLPP3 PLPP4 PLPP5 PLPP6 PLPP7 PLPPR1 PLPPR2 PLPPR3 PLPPR4 PLPPR5 PPA1 PPA2 PRPF31 PTEN SACM1L SGPP1 SGPP2 SNW1 SYNJ1 SYNJ2 TPTE2
Column: NIHMS1728472-supplement-2.xlsx-Exp1-Unnamed_0; NIHMS1728472-supplement-2.xlsx-Exp2-Unnamed_0; NIHMS1728472-supplement-2.xlsx-Exp3-Unnamed_0; NIHMS1728472-supplement-2.xlsx-Statistics-Unnamed_0; NIHMS1728472-supplement-3.xlsx-siRNA_library-Gene
Caption: enterica serovar Typhimurium at 8.5 h post-infection relative to non-targeting siRNA controls (Figure 1A; **Table S1**)

Paper: PMC8327279
